Paper: PMC6509975
Gene lists read by software from the paper's tables and supplementary files (Rummagene). Names were converted to human gene symbols, whatever the organism studied; row order is not kept.

Column: Supplementary_Table_5.xlsx-Sheet1-SYMBOL
Caption: Supplementary_Table_5 – Supplemental material for Deregulation of a Network of mRNA and miRNA Genes Reveals That CK2 and MEK Inhibitors May Synergize to Induce Apoptosis KRAS-Active NSCLC  Click here for additional data file
Genes (354): CDKN1B, TUBGCP2, HNRNPA1, ID2, TP53, NEDD8, RBM3, LDHA, IMPA1, PEX5, WDHD1, HTT, PPP2CA, RPL5, CDK1, CBL, CHAF1A, MAP4K4, UBA52, YWHAZ, TNFRSF1A, PCNA, BABAM2, EIF3A, S100B, SIN3A, BIRC2, NAGK, PARP1, CASP8, UBQLN2, COX15, ZC3H14, XIAP, TOP2B, TOMM40, WWP2, EGFR, APC, FBXW7, USP7, VIM, TERT, FBXL15, PABPC4, CNOT9, WDR48, PLK2, WRN, ERP44, MRPS7, TRAF1, RAD23B, DIXDC1, POLR1C, USP34, BARD1, ITCH, EP300, PRKCD, ZEB1, AKT1, TNPO1, UBE2N, PSMA7, IRS2, SEC23A, H2AX, COPS5, RPS20, PLK3, HES1, UVRAG, DCP2, DKC1, RUVBL1, HSP90AA1, H3-4, EIF2AK2, PPP3CC, RIPK1, NR3C1, ATP5MC1, RANGRF, CSNK2A2, NRAS, NUP153, PRDX1, XRCC5, TXN, ACTA1, RAD51, PRKD1, KRAS, HSP90AB1, EIF4A3, MAP3K3, PLK1, PTK2, CDKN1A, SHARPIN, MAP3K5, RBX1, GPHN, TP53BP1, OAS3, IRS4, ELAVL1, KCTD9, DARS2, PWP1, MARK2, SGTA, RAB11A, RPS27A, RPTOR, CAD, ARRB2, UBQLN1, MAD2L1, CAMK1, IQGAP1, LRRK2, MYH9, NSF, WASL, PTPN1, SUMO3, ESR1, BCCIP, RASA1, HSPB1, EXOSC10, CFL1, TUBA4A, ADCY9, FANCM, MAPK1, UBB, EPS15, PRKCZ, TRAF2, PSMD4, NDFIP2, LIG3, CTSL, WWP1, MAGOH, RPS23, SMURF1, USP9X, SNRPA, SLC25A3, SRC, RPL17, NOTCH1, NDFIP1, ALDH1B1, SPTAN1, IGF1R, SNCA, DVL2, POMZP3, CCND1, UBE2I, BTRC, PBK, SUMO1, SKP1, TUBA1A, GDA, GAPDH, DAZAP1, YAP1, RAF1, PML, BABAM1, PTPN11, HS1BP3, MVP, NCOA3, HUWE1, YBX1, C1QBP, DPYSL3, KEAP1, CAPZB, HNRNPF, ERBB4, GNS, RAB7A, UBR7, CUL1, TOP3B, YEATS4, HDAC1, RAB11B, ARHGEF40, STAT5A, HSPA4, CHUK, HSP90B1, DLG1, DIP2C, PSMB4, CTNNB1, UBE2V2, ADSS2, STX2, XRCC6, NMI, NOTCH3, NSMCE2, PRKCA, MAP1LC3A, ABRAXAS2, CREBBP, RAN, CSE1L, HECW2, PIP5K1A, EPN1, USP10, TOP2A, LAMTOR3, EEF1A1, MTMR9, PFAS, CUTC, CDC37, TOM1L1, MAP3K1, NEDD4, TJP1, CHORDC1, PSMA4, NUDT21, TUBGCP4, YKT6, ATP5F1C, KYNU, PLK4, UBL4A, YWHAH, ABRAXAS1, GRSF1, SSU72, UCHL3, BRCC3, BLM, USP8, PPP3CA, MET, PROCR, HSPA5, UBQLN4, CSNK2A1, UBXN7, ERBB3, PSMA8, CD2AP, RAC3, PIK3C2A, ZYX, CAV1, USP14, CALM2, UBE2L3, HSPA12A, S100A1, ACTA2, CNOT4, IGFBP3, NHERF1, SMAD1, HGS, SUMO2, MLH3, AURKA, PEX19, MSH2, STUB1, PTMA, SMC1A, MID1IP1, MAPT, HSPA9, CDK2, CKAP5, FANCA, VPS33B, MAVS, IRS1, BCL2, UBR4, UBE2D1, UIMC1, BRCA1, PSMB2, ERBB2, PRKCB, INVS, FASTKD1, TTC28, NOTCH2, ANGEL2, POLB, PDGFRB, TCP1, NXF1, ACACB, IGBP1, AR, DOCK10, PRKACA, MYH11, SMS, HRAS, PRKDC, FANCG, PSMA2, CCT4, MTOR, UBC, MDC1, YWHAE, PTEN, PSMD6, ANXA6, USP39, CAPZA1, RPS7, H2AZ2, MSI1, UBQLNL, BIRC3, TPR, YWHAB, CDH1, SACS, CRTAP, TLR4, UBE2D2, MSI2, VPS16, SIRT1, AP2A1, ELP1, LIN7C, AKT2, GLRX, PSMB1, ATM, PSMA3

Column: Supplementary_Table_6.xlsx-Sheet1-SYMBOL
Caption: Supplementary_Table_6 – Supplemental material for Deregulation of a Network of mRNA and miRNA Genes Reveals That CK2 and MEK Inhibitors May Synergize to Induce Apoptosis KRAS-Active NSCLC  Click here for additional data file
Genes (20): DHRS4L2, RAB11FIP2, TFE3, NUBP2, DHRS4, GAB1, FANCF, LDHAL6B, NRG1, MICOS10, PMP22, GNG11, MRM3, ARHGEF9, TNFSF9, KNG1, PLK5, FBXO31, S100A3, EGF

Column: Supplementary_Table_2.xlsx-Sheet1-SOURCE
Caption: Supplementary_Table_2 – Supplemental material for Deregulation of a Network of mRNA and miRNA Genes Reveals That CK2 and MEK Inhibitors May Synergize to Induce Apoptosis KRAS-Active NSCLC  Click here for additional data file
Genes (70): POMZP3, HS1BP3, TUBGCP2, MRM3, STX2, C1QBP, UIMC1, ANXA6, DPYSL3, PMP22, NRG1, GLRX, USP9X, FASTKD1, COX15, DIXDC1, EIF3A, ADCY9, ARHGEF9, NUBP2, VPS33B, CTSL, VIM, RBM3, EGFR, S100A3, TNFSF9, SACS, PBK, ID2, WRN, PROCR, FBXO31, DOCK10, MTMR9, ALDH1B1, ARHGEF40, KCTD9, TFE3, ANGEL2, ACTA2, MID1IP1, IMPA1, FBXL15, ATP5MC1, BCCIP, RANGRF, GNG11, TNPO1, INVS, CRTAP, ZEB1, DIP2C, PFAS, KYNU, ZC3H14, CHUK, FANCF, RAB11FIP2, BRCC3, DARS2, PTEN, CAMK1, SMC1A, CUTC, TTC28, PPP3CC, PWP1, HSPA12A, LIG3

Column: Supplementary_Table_4.xlsx-Sheet1-SYMBOL
Caption: Supplementary_Table_4 – Supplemental material for Deregulation of a Network of mRNA and miRNA Genes Reveals That CK2 and MEK Inhibitors May Synergize to Induce Apoptosis KRAS-Active NSCLC  Click here for additional data file
Genes (46): IGFBP3, XRCC6, BRCA1, APC, TOP2A, HSPA4, TOP2B, HSP90AB1, AKT1, SNCA, SIRT1, SIN3A, CAV1, XRCC5, HDAC1, ARRB2, CDC37, CDH1, PBK, PSMA3, TP53, ITCH, CDK1, CDKN1A, PTEN, WDR48, IRS1, PSMA4, CHUK, UBC, PRKDC, HSP90AA1, MAP1LC3A, DVL2, H2AX, MAPT, CTNNB1, SRC, CSNK2A2, PTPN1, HSP90B1, PML, CREBBP, MYH9, RPL5, CSNK2A1

Column: Supplementary_Table_7.xlsx-Sheet1-Community_1_Putative_hallmark_functions_genomic_instability_replicative_immortality
Caption: Supplementary_Table_7 – Supplemental material for Deregulation of a Network of mRNA and miRNA Genes Reveals That CK2 and MEK Inhibitors May Synergize to Induce Apoptosis KRAS-Active NSCLC  Click here for additional data file
Genes (373): TRAF1, H2AX, RPTOR, VIM, PLK4, CCND1, NRG1, SMURF1, CRTAP, IRS2, CNOT9, UBQLN1, MTOR, RAF1, CUL1, NXF1, TP53, GAPDH, HSP90B1, YWHAE, RPS20, ID2, PSMA4, UBB, CALM2, XRCC5, USP39, PRDX1, CKAP5, YWHAZ, UVRAG, TNFSF9, USP7, TUBA1A, NEDD8, MRM3, HGS, PBK, RASA1, CHUK, MRPS7, EGFR, TP53BP1, PSMB4, NDFIP2, CASP8, BLM, MICOS10, OAS3, SMC1A, CDC37, ERP44, HSP90AB1, RAD51, DAZAP1, NUBP2, VPS16, LRRK2, RBM3, POLR1C, RAB7A, GLRX, NSF, WDR48, AKT2, HRAS, PPP3CC, PTPN1, CCT4, USP9X, MSI1, PTK2, SMAD1, MAD2L1, RPS27A, ERBB4, ARHGEF40, LDHA, YAP1, MAP4K4, WWP2, ARRB2, MAP3K1, PSMA7, SRC, S100B, ERBB3, PRKCA, CTSL, RAB11A, KRAS, HNRNPF, NHERF1, ABRAXAS2, BCCIP, SEC23A, AURKA, HTT, UCHL3, STUB1, RPL17, H3-4, DPYSL3, USP10, CAV1, MSH2, FBXL15, SLC25A3, GAB1, CDKN1A, ZYX, HSPA12A, EIF2AK2, FBXO31, DKC1, PML, TJP1, RAB11FIP2, PTEN, ATM, ACTA1, KCTD9, YKT6, CSE1L, RAN, XIAP, NR3C1, PLK5, ELP1, IGF1R, CNOT4, SUMO3, MLH3, PARP1, PIK3C2A, DCP2, CREBBP, ELAVL1, TNPO1, LIN7C, MSI2, YWHAB, CDH1, WDHD1, BRCA1, ATP5MC1, NOTCH3, ACTA2, TUBA4A, NOTCH1, PRKCD, RIPK1, PSMB2, TPR, TCP1, PSMD4, DOCK10, SIN3A, MID1IP1, CAD, UBXN7, PIP5K1A, PSMD6, PSMA2, HSPA5, LAMTOR3, SACS, PRKCB, TUBGCP2, FBXW7, CAPZB, PABPC4, UBE2D2, MAPT, YEATS4, MYH9, PRKDC, DLG1, BARD1, PMP22, IGBP1, TERT, ZEB1, EEF1A1, PSMA8, CALM1, EIF4A3, WWP1, RANGRF, GNG11, UBR4, MARK2, EIF3A, SMS, NUDT21, ITCH, UBE2I, SGTA, TOP2A, KYNU, PDGFRB, FANCM, TNFRSF1A, SNCA, NUP153, NSMCE2, IRS4, FANCA, GNS, MAGOH, RPS23, CHAF1A, UBE2V2, CAPZA1, EPS15, UBQLN2, BTRC, HSPA4, POLB, ANXA6, EXOSC10, SUMO2, IQGAP1, NOTCH2, IMPA1, BABAM2, MAP3K3, HNRNPA1, CDK2, C1QBP, SUMO1, CUTC, SIRT1, RAB11B, CTNNB1, ABRAXAS1, NEDD4, BIRC3, ARHGEF9, FASTKD1, UBR7, WASL, PEX5, YBX1, H2AZ2, DIP2C, YWHAH, EPN1, NRAS, XRCC6, CDK1, DVL2, MYH11, SHARPIN, PRKACA, KEAP1, EGF, HSPB1, BABAM1, LDHAL6B, BCL2, PLK1, UBC, S100A3, INVS, TOP3B, COX15, UBQLNL, LIG3, MAVS, USP34, USP8, DARS2, CFL1, TFE3, PSMA3, BRCC3, NMI, HSPA9, CBL, UIMC1, MET, FANCG, WRN, GPHN, UBA52, CD2AP, TOP2B, DIXDC1, PSMB1, PPP3CA, FANCF, BIRC2, CSNK2A2, HSP90AA1, AP2A1, NAGK, PWP1, COPS5, RPL5, RAC3, IRS1, POMZP3, PFAS, PEX19, TOMM40, TLR4, PLK2, APC, ADCY9, UBL4A, TOM1L1, TTC28, IGFBP3, HS1BP3, NDFIP1, UBQLN4, ERBB2, KNG1, TUBGCP4, PCNA, PTPN11, CDKN1B, GRSF1, TRAF2, PROCR, CAMK1, MAPK1, UBE2L3, AKT1, EP300, UBE2N, GDA, HUWE1, MVP, RUVBL1, PRKCZ, ANGEL2, PPP2CA, SKP1, HECW2, STX2, CHORDC1, STAT5A, HES1, RAD23B, MAP3K5, AR, HDAC1, RPS7, MDC1, CSNK2A1, ZC3H14, ACACB, VPS33B, ESR1, PLK3, ALDH1B1, S100A1, PRKD1, UBE2D1, RBX1, NCOA3, ADSS2, MAP1LC3A, SNRPA, MTMR9, SPTAN1, PTMA, TXN, USP14, SSU72, ATP5F1C

Column: Supplementary_Table_3.xlsx-Sheet1-SYMBOL
Caption: Supplementary_Table_3 – Supplemental material for Deregulation of a Network of mRNA and miRNA Genes Reveals That CK2 and MEK Inhibitors May Synergize to Induce Apoptosis KRAS-Active NSCLC  Click here for additional data file
Genes (375): NHERF1, SIRT1, ERBB2, TNFRSF1A, VPS33B, UBQLN1, KCTD9, TERT, TUBGCP2, ERP44, S100A3, SGTA, DCP2, UBR4, MAP4K4, XIAP, TUBA1A, YWHAH, UVRAG, RAN, H2AZ2, PROCR, SACS, TLR4, KEAP1, ZEB1, EGF, BIRC3, HNRNPA1, EXOSC10, TCP1, OAS3, HECW2, STAT5A, TOP3B, NXF1, RPL17, PEX19, ITCH, PPP3CA, ANGEL2, FANCG, UBQLNL, ELP1, COX15, MTMR9, YKT6, POLB, ESR1, CHUK, WDHD1, DARS2, PDGFRB, FANCM, BLM, SLC25A3, MAGOH, TTC28, RASA1, MRM3, PSMB1, EPS15, GAB1, PLK3, ZC3H14, FBXL15, CREBBP, ABRAXAS2, ACTA2, RAF1, YWHAE, ERBB3, HSP90AB1, ID2, CCT4, DIP2C, PSMD4, CUL1, CSNK2A2, RPS7, UBQLN2, EPN1, DAZAP1, TFE3, CDKN1B, EIF2AK2, BRCC3, HGS, IGF1R, SUMO2, DHRS4L2, PCNA, TPR, PRKCB, HNRNPF, GNS, PSMB4, FANCF, ATP5MC1, H3-4, ACTA1, SSU72, TOP2A, INVS, MVP, ARHGEF40, TP53, ACACB, NOTCH1, PLK2, TNFSF9, HSPA5, PRDX1, CDH1, EIF3A, MICOS10, YWHAB, NEDD4, NCOA3, MYH11, VPS16, CNOT9, NOTCH2, PTPN11, ARRB2, IRS2, FASTKD1, CAV1, BIRC2, LDHAL6B, HUWE1, HSPA9, MTOR, WASL, UBE2V2, PPP3CC, SNRPA, NR3C1, CKAP5, UBC, MRPS7, RAB11FIP2, ARHGEF9, STX2, CHAF1A, HDAC1, GNG11, DHRS4, MAVS, PRKCA, CFL1, SUMO3, WWP1, SMURF1, TRAF2, IRS1, TOP2B, PPP2CA, TJP1, GLRX, POLR1C, AKT1, RPL5, RBX1, CSNK2A1, PSMA2, IGBP1, CD2AP, MET, PTPN1, BABAM2, NSMCE2, WWP2, CAPZB, PLK5, BRCA1, SRC, HSPB1, PIP5K1A, MAD2L1, TRAF1, UBE2L3, TP53BP1, RIPK1, MID1IP1, PTK2, COPS5, TNPO1, STUB1, AURKA, LIG3, DVL2, PSMD6, PABPC4, USP10, AKT2, CSE1L, HES1, IRS4, PEX5, XRCC6, SHARPIN, LAMTOR3, NRAS, KYNU, ELAVL1, CHORDC1, TXN, USP39, LRRK2, SEC23A, MARK2, ALDH1B1, C1QBP, ERBB4, UBQLN4, H2AX, USP9X, ATP5F1C, HSP90AA1, PLK4, ADSS2, RBM3, WDR48, UBE2N, PRKDC, ABRAXAS1, SNCA, IMPA1, XRCC5, CUTC, GDA, EGFR, FANCA, PTEN, UBE2D2, MAP3K1, NAGK, PWP1, NUBP2, UBA52, CCND1, RAB7A, PBK, USP7, TOMM40, UCHL3, CAD, POMZP3, TUBGCP4, NEDD8, CASP8, EP300, PSMB2, YAP1, CDKN1A, PIK3C2A, CDK2, PFAS, CDK1, CTSL, MAP3K3, YWHAZ, KRAS, AP2A1, UBE2D1, CALM2, NMI, PRKD1, DPYSL3, USP14, S100A1, TOM1L1, BCL2, FBXW7, BCCIP, LDHA, MAPK1, PLK1, HTT, CAPZA1, RAB11B, MSH2, RPTOR, MAP1LC3A, PRKCD, SMAD1, SIN3A, YEATS4, ADCY9, PSMA3, MLH3, DIXDC1, PML, HSPA4, CALM1, UBL4A, PRKACA, APC, MSI1, DOCK10, S100B, NSF, ZYX, DKC1, RAC3, TUBA4A, KNG1, PRKCZ, NUDT21, BABAM1, HRAS, ATM, LIN7C, USP34, RANGRF, SUMO1, VIM, SMS, MYH9, YBX1, MAPT, CNOT4, IQGAP1, UBB, PTMA, NDFIP2, CRTAP, UBE2I, RAD51, GPHN, ANXA6, CBL, RUVBL1, GRSF1, CDC37, EIF4A3, NRG1, GAPDH, PSMA7, EEF1A1, HSPA12A, CAMK1, UIMC1, CTNNB1, PARP1, IGFBP3, UBXN7, NUP153, BARD1, RAD23B, PSMA4, PSMA8, NOTCH3, PMP22, SKP1, RPS27A, NDFIP1, WRN, SPTAN1, RPS23, FBXO31, MSI2, DLG1, UBR7, BTRC, HS1BP3, HSP90B1, MAP3K5, MDC1, RAB11A, RPS20, USP8, AR, SMC1A
